Source: Rummagene, which extracts columns of genes from supplementary tables. Genes are given as human symbols even where the study used another organism, and not in the table's order.

Genes (2226): FOXM1 PPP1R14B ICOSLG PIP PDE4C FGL2 SLC25A22 IL6 C1R AGTR1 LUM SLC30A3 EZH2 MKI67 UBE2C PMP22 CDK2 PLPPR4 FBXO43 DTD1 SLC6A16 GPR65 LPXN FOXH1 SHISA2 PRSS23 CENPN HLA-DPA1 ELOVL2 PSMB9 ZNF726 PHKG1 MYPN IRAG1 CHRNA1 PAIP2B P2RX7 TESK2 ESCO2 ANLN DNER ADCK1 QPRT ACTA2 CFAP20DC SNRNP25 PALMD TRIM73 CENPX LIMS2 FLG ABCA1 OLFML2A JAM2 CLDN15 NRCAM DACT1 XPNPEP2 SPRED3 FAAH2 MT2A CHAF1B CRYBG1 SAMD11 STON1 ZNF862 LIPG GOLGA8N KLHDC7B PSRC1 TMEM71 VWF CTH OTUB2 SHISA3 KHDRBS3 ADCY2 RGS7 ARHGDIA RNFT2 NDRG2 GIPR STARD10 ULBP3 SAXO2 KPNA2 CREB5 MANEAL SESN2 SUSD3 IGFBP2 DEPDC1B CIP2A ZNF582 TGM5 CACNB2 MUSK ETV1 RHOJ ATP5MK DTYMK KIF18A ADAP1 FREY1 ZNF483 AKR1C1 PKD1 FBXL14 SNORC ADM2 LAMA5 SALL4 CFAP44 SYNC DCAF4L1 CHRDL1 RACGAP1 NES PRR5 AP1M2 P2RY6 TBC1D3L CLCN6 SESN3 SC5D SLC7A7 MEIS1 IL21R GINS2 PNRC1 GBP1 GJB2 CPZ SMS C17orf67 SERPINF2 KRT33B VIT PUS7L KCNS2 UBE2S S100A16 CNGA1 LIMD2 KLHL41 C1QTNF5 SLC22A15 ANG MYOCD ALOX12 ALDH3A1 RHOV PLA1A GET1-SH3BGR PRR11 IFI30 PLEKHN1 TSPAN13 SPMIP4 ORMDL2 UBAP1L MYH11 DKK2 MEX3B CEMIP NRP2 OR1F1 C1orf54 ACP3 PRKAR2B APOD IL17RE GABRB1 TMEM217 NRAS LPAR3 GGT7 LPAR6 ALDOC MAP2K6 MSC FADS2 JAKMIP3 EXOSC9 UPK3BL2 MYLIP EXOC3L2 KCNS1 PCDHB14 RAD54L CDKN2B CCNYL1 TMEM240 GALNT3 CGNL1 CBLB CRYAB PRSS35 RABL2A NAV1 ALDH1L2 HGF FOSL1 TINAGL1 PAN2 NOL12 CENPM COL14A1 ADAM33 OR2AE1 SEMA4A MKNK2 KIFC1 AHRR ROPN1L TNFSF15 MZF1 TPRG1 CDC45 HSD17B7 NINL COMMD3-BMI1 CLDN4 GNAL TICAM2 ZNF724 LMNB1 TBC1D2B LDHA TFAP2A ASF1B NTN4 PAG1 SELENOH PLK4 LNX1 C3orf70 RUMY2 H2AC7 NEFM EZR TMT1B CCDC85B MMP8 STAC3 SCN3B MSRB1 AKR1C3 SLC1A4 FDPS RFC2 AZIN2 TTC21A NPIPB4 SLC29A3 STON2 SLC25A34 DENND2A DUSP1 NDNF OGN CCL20 LYNX1 ARHGAP28 PRSS27 KCTD15 MYBL2 CAPS2 ZDHHC1 PDSS1 PXT1 PLXDC2 KRT16 YWHAZ POC1B-GALNT4 CDH10 FGF7 CCDC102B AKR1B10 ALDH5A1 CXCL2 SERTAD1 TLL2 CST1 ANKFN1 RIPK4 CEP95 CORIN ZNF83 NELL2 GLCCI1 JAK3 GTSE1 HYI NOS3 DLC1 IRF5 ZMAT1 ALPK1 CERS1 JMY E2F8 COPS6 RASSF4 ARL17B ART3 CHRM2 TBXA2R SCHIP1 USB1 GPR39 PLAC8L1 ID3 ARHGEF37 TAGLN2 CAVIN4 ITIH1 CAPZA1 PROCA1 LAPTM4A BDNF TOR4A RINL PLD1 PPM1K ABHD4 CFL1 CELSR3 PPY PCDHGB1 RASD2 MCTP1 SLC2A9 RIMS4 BMPR1B RRM2 LRRN3 EIF4EBP3 PPP1R3F SLC7A14 PPL SMURF2 ZNRF2 EXPH5 LYPD1 KRTAP21-2 EPHX1 TAS2R4 HEBP1 C20orf204 GREM2 C11orf68 MSMO1 MXI1 GPT BAIAP2L1 FADS1 HAPLN1 PKD1L2 LRRC36 CDC20 CBLN2 ANO8 DVL2 EYA4 PTGS1 ATAD5 NANOS3 PNPLA7 NEK8 EPB41L4B PPP1R3B SORBS2 PLAT OAS1 INA TBC1D3E BMP2 PIGZ ZSCAN16 NAGS OVCH1 MX2 FAXDC2 CAPN3 FAM111B DCTPP1 LRRC39 FANCD2 MOV10L1 INSIG1 ISYNA1 ZNF438 CELF6 GEMIN6 ERCC6L CHI3L2 PCDHA6 LGI4 ZNF185 SERPINB7 FRAS1 PRUNE2 NPIPB12 TXK ECM2 DSEL CFAP70 C3AR1 SPDYA ZNF846 FMO4 KRT7 MMP11 SPTBN2 DPF3 CEND1 FAM20C SHANK1 OCIAD2 TRIM16 C1orf74 SKA1 OXCT2 KCNK1 HES6 ARPP21 RPS6KA4 ARHGEF26 SKA3 DRICH1 C1QTNF3 KLHL3 ACOT11 LCAT ADGRL4 AVIL SLC16A12 COQ8A CD24 RUNX1T1 SLC45A2 UHRF1 MSR1 TNFRSF14 FBXO2 WDR90 TP53INP1 KIF4A SOCS1 SAT1 IDO1 ZDHHC11 DIO3 RPTN RNF157 DLX3 ZFP36 TENT5B SLC6A9 GPR35 POLR2J2 PLEK2 F2RL1 IFI27 NCAPG GOLGA8B FAM174B ALDH6A1 SERPINA9 PYGL GRHL3 CPB1 KLKB1 RASA4 PCDHGA4 DOCK3 DLL1 GAREM1 FAM78A RGS4 FBLN1 FBXW10 PADI1 INHBB TBC1D8 CAPZB RPL26L1 GRIP2 GPR68 FPR1 FKBP5 PAQR3 SPOCD1 DUS2 MMP10 PRELID2 TUBB6 GPLD1 GXYLT2 CNTFR NEIL1 FAM117A CHN1 SIRAL2 KLK14 DMC1 BEGAIN EFCAB13 CLDN1 WHRN PHF19 ATP8B1 GATAD1 PCDHB15 UNC5B COBL MET INHBE EGFL6 PTPRN TES DYSF SGO2 POLQ TSC22D3 ACTB TPI1 DNAJC9 SELENOW ANO2 ROR2 LZTS1 NPIPA2 IDUA CDHR1 ACSL5 EPB41 MMP12 CDCA7 SYT1 TNIK USP53 TTK PDCL3 GPX3 MAP6D1 IL6ST PRR22 ST6GALNAC2 GRIN3B PDGFRB PCDHB7 DUOXA1 GAD1 C3orf80 TNFRSF12A POC1A TMEM237 STIMATE-MUSTN1 YPEL4 ABCD4 PLEKHA7 LRRN4 MYL6 PFKFB2 UNC79 RNF44 ZNF667 EPAS1 CRYGS SLCO5A1 CLEC2D RGL4 CSF2RA ANGPTL4 RNF39 UCN IL18BP CHST5 OSMR PLSCR4 DDIT3 GABRE SAXO4 PODXL CCL5 ISG15 TBX19 CEP295NL MB21D2 RHOC RNF180 TMIE PCDHA1 WDR97 RBL1 CDK15 USP18 NOTCH2NLC RARB USP54 NPTXR GPSM3 RTN1 NLGN1 CLMN MEF2C AK5 ZNF285 GRID1 S100A4 SVEP1 PRC1 CENPE SLC1A2 FNBP1L TNS3 GOLGA8R EVI2B SMAD6 SAPCD2 CEBPG PGD BDKRB1 NEGR1 VCAM1 ATF3 FXYD1 HECW2 FABP3 GINS3 ADPRHL1 GALNT15 MBTD1 BOLA3 PTK7 POLN CCND2 KCNJ6 TUBA4A CCL2 AIFM3 ACCS FAM81A ARMH1 PPIL1 ASPN FBF1 APLF PLEKHH2 POPDC2 FRZB GPC3 ARRDC4 C1QTNF1 CPA4 AGAP6 ABCA8 MTHFD2 GPRC5C COL3A1 CREG1 IL1R1 TM4SF4 ECI2 DLD AK7 HSD11B1 TUBA1B MRPL52 CSDC2 IZUMO4 DUSP4 PIR KCP RAB3A CPVL CDK1 NRG2 BHMT PJVK ZNF471 CCBE1 BHLHE41 ARHGAP18 NEIL3 METTL25B ULK1 ODAD1 CYP27A1 IL15 LAPTM5 ZNF692 CYBRD1 SNCAIP TRIM6-TRIM34 RCN1 GPR183 NREP CDC25C CHAD UGCG WBP2NL NPIPA5 HMGN5 HSPB7 CXCL3 RETREG1 CMTM4 PAPLN KMT5C HDIP1 ADAMTSL1 CYP7B1 ABCC3 SLC44A1 RAPSN MOK LSMEM1 HGD STMN1 GAS1 ANKRD39 CCDC107 MROH9 C11orf96 NCEH1 ABHD11 SDK2 SHROOM3 DCDC2 KRT14 CRACR2B FCGR2A LSP1 ABCA7 EDN1 CENPI CATSPER2 FHL2 SH3GL3 SLC25A20 ADAMTS5 RAG1 AOC3 SYT7 ATP6V0D2 LY6K KIAA0513 GDF6 COXFA4L2 HELLS CYB561A3 TUBB4B CEBPA C1orf162 GAB1 CABYR APOBEC3B LPAR2 KNL1 LAT VLDLR MSH4 GLIPR1 KIF22 RGMB INSC RTRAF FCRLB SLC1A5 ATP6V1B1 B3GALT2 FEN1 SLC25A10 ACAA2 CRISPLD1 TCP11L2 ETV7 UNC13A C1S NPIPA8 PCBP3 HEYL FGF14 RPS6KL1 HRK LRP2BP CDYL RALB SLC4A11 MGP GFRA1 CTSK CD82 BEX2 P2RY2 HMGA2 HECTD2 ITGBL1 APBB3 DDO LPCAT3 ZNF593OS SH3BGRL3 MLLT6 CARD10 L1CAM CSTA SOX4 RNF217 ADIRF LSS KLHL24 CENPF HES1 RARG PYCR3 SREBF1 CSPG5 JAG1 PDZK1 NSUN7 ICAM1 GLIPR1L2 VAMP8 CXCL16 ADCY8 ATG16L2 GSDME SLC19A2 TMEM268 FOXC2 ANKRD34A CHRNA10 LYG1 CD27 CFAP69 GINS4 SLC35E4 MECOM CCDC159 MBP LAT2 MYO15B SH2B3 ANKDD1B NR0B1 MYO1D GCKR MRNIP FSD1 SLC52A1 STC1 FAM167B CYS1 DUOX2 FAIM2 ATP5PO NTN1 MAMDC4 PLCXD1 LOC400499 ATP1A2 ABCC5 S100A2 GRIA1 H4C8 ZWINT NDUFS7 GABBR2 XYLT1 SLC43A2 SLC25A29 ADCY5 CSRP1 IL32 IGF2BP3 LCP1 FOXQ1 ESPL1 DRAP1 FER1L6 THRB DENND3 ABRACL HJURP CORO1C TMEM26 UPP1 PTGER1 GPC6 ASAH1 MFAP5 TXNDC17 KRT15 ANXA3 ABHD5 VMO1 ITGA6 SLX1A ACBD7 MIX23 HMMR ASPNAT ELOVL3 HSD17B2 GPD1 TUBB3 CIT GREB1 LTB4R2 SLC16A4 CHRD GOLGA8T HSD11B1L PANX2 OSGIN2 FLACC1 ANKRD13A PIP5KL1 TMEM200A NMNAT2 MANBA FAP CLEC18B GREM1 FNDC5 ZNF521 UBE2T HERC6 ZNF695 POLE2 CHST7 NIPAL2 AUNIP EPHB3 EIF6 IQGAP3 C22orf23 GPRC5B TNFAIP6 ACTG1 NGFR CENPW TLR1 KIZ SCARA5 SLC39A8 KRTAP2-2 ITIH5 SYNGAP1 MAN2C1 EAF2 JPT1 HPSE GPRC5A KIFC2 SCX ACTG2 MGAT5 RASSF7 PHLDB2 MIS18A PTGDS CTTNBP2 ABLIM1 KPRP PRSS3 PTTG1 E2F2 DRC10 INAFM2 GNB3 PDZRN3 PLA2G1B AOC2 TPCN1 C11orf87 DMTN COLQ HMGCS1 LAMC2 MFAP4 MAD2L1 SDSL TXLNB ALPK3 SERPINA3 CFAP53 FMOD VAT1L PSMC3IP SNCG LDLRAD3 PARP6 WNT5B PTGIR HYPK KCNN2 FLRT2 TCF7 DEPP1 SPHK1 SPATA13 DBNDD1 BCL11B UNKL FNDC1 LRRC69 GPR150 TM4SF20 CDH26 FAM107B GRB10 STX1A LRRC66 CFAP96 CCNO RNF31 DIRAS3 BACH2 SFRP2 PTGER4 KIRREL1 MUC12 LMNA PELI1 VWCE LRRC8C SEMA3E POTEC ATRNL1 CDC25A GASK1A GLYCTK PBX4 ADCY7 BUB1 TNFRSF25 LCTL NME1 SERPING1 LRRC59 FBXW10B KBTBD8 OGDH PDGFD MITF DCN SLC40A1 LMCD1 NAPSA PLA2G3 IFI44 DNAJB9 TMEM59L PLEKHM1 CAV1 CDCA3 SLC46A3 INHA CDCA5 BIRC3 CDCA2 GPR135 CDKN3 COL8A2 TEDC2 PDGFC DNAJC22 ERMN STOM ADAMTS14 DHCR7 XKR8 TMEM140 NMT2 CLCA2 FMN2 DPEP1 GLDN LEP CES3 AMH KLF15 SCARF1 SMAP2 CYP39A1 BLM MARCKSL1 THBD ITIH4 C11orf98 TENM2 NTN5 SOWAHD GALNT16 HSPA1B DDIT4L TRIP13 TPM1 COX8C CRHBP DOCK2 SGCG RAB40A FAT3 CCNE2 CLDN23 RGS11 SLC1A3 ASB9 MCOLN3 SULF2 CCNB1 TMEM221 ACAP1 SEMA3F HHIP DRAM1 GOLGA6L9 N4BP2L1 LBHD1 LONRF2 TIPARP CEP128 SMAD9 KIF20A IGFBPL1 ADAM19 LDLR GSDMB EFEMP1 BCO2 EBF3 LENG8 RDH5 KRT81 LRRC37A3 OSR1 STAMBPL1 CCR1 CFAP126 UBASH3B KIF2C PODN TACC3 TCAP WDR54 RNASEH2A LRRN1 HARS1 KRTAP2-3 ANXA6 PLK1 MRPL28 TP63 DDIAS THEMIS TFPI2 DUSP10 TROAP MICALL2 FHDC1 SDK1 TPD52L1 MARCHF4 SERPINB9 S1PR1 FTCD KLHL21 PCDH7 MYEOV HEY2 FBLL1 SRRM5 NPIPB2 TLR2 PAQR5 RGS16 SCPEP1 PCDHB8 CDT1 SNRPA1 STARD4 SLC24A3 LYNX1-SLURP2 GNPNAT1 COL11A2 IGFBP5 ABCA6 KRTAP1-1 CYP51A1 MN1 PDK4 OMG HSD3B7 PCLAF AMT IDI1 EHD1 PPM1L ISLR CD248 PCK2 RGL3 SERHL2 FAAH NR4A1 CCNA2 BCL2L11 NPIPB5 GTF3C6 GOLGA8Q CYYR1 HHIPL2 CATSPERH SERPINB2 JPH2 TRIM63 ASPA PTGFR PLXNC1 KRT17 CFAP144 TAC1 ACADVL ATP5MF-PTCD1 OTUD1 MMP23B NATD1 CCDC154 UNC13D MEDAG TMEM225B PRIM2 NUP210 SSR3 POU6F1 OVCH2 GDF1 CTSF GRIK4 JMJD7-PLA2G4B CCND3 MRPS23 ALPL CMKLR2 MRPL1 PILRB ROBO2 TTC39B ARHGAP20 PAPPA CCDC110 PCDHA13 CST2 LYST AURKB NPIPB15 KRT80 FOXO4 ZNF517 FAM131B RALGPS2 CHTF18 ABCB5 SGSM2 LRRC37B SAMD15 KCNK15 PIEZO2 C9 LRRC15 ANO4 TIMP1 MT1M CEACAM19 DRAXIN PRKN MME TOMM22 OVGP1 STON1-GTF2A1L IGDCC4 SPSB1 PTGER3 CNTNAP2 KCNE3 SNRPC TRAPPC6A PKMYT1 FASN GRPR LYL1 FGF13 DAPK1 CNTN4 SHCBP1 FLNC HAUS8 NET1 ZBTB7C KCNK2 GCHFR DYNLT4 MEAK7 ZNF577 EPCAM SLC5A2 CEL SLC2A12 ACOT12 SYNE2 STAT5A PHLDB3 TGFA C1GALT1 SLC4A3 ASPDH MCM10 CCDC183 SCARA3 TRAIP SMC4 KRTAP2-4 ANGPTL1 PCDHB2 TUBA1C RELB ANXA2 EIF4A1 LGMN LIPT2 ABCA5 KRTAP1-3 ARHGAP11A ATP10A LMNB2 ME1 C8G PREX1 NRGN MRPL12 SGO1 COL5A3 RAB3B P4HA3 SELENOP CCDC146 SPRY4 ABCB4 BIVM-ERCC5 BIRC5 NPFFR2 ATOH8 SLC37A1 NPIPB11 SLC5A3 AQP11 CCR10 ADAMTS1 SLC7A11 NPIPA7 PCDHGA3 GABARAPL1 CDC42EP3 CFHR1 ARHGDIB SECTM1 DCLK2 KRT32 FHIT C12orf56 PRRT1 HES2 NRIP3 HPX CDC6 ODC1 SMCO3 CASKIN1 RFC3 CNNM1 TSSK3 MRPL16 CCNB2 GLDC AK8 PTPRU IFNGR1 L3MBTL1 SLC26A6 INMT CINP EEF2KMT DYNC1I1 SEMA6C CALM2 ZNF367 SPAG5 ASIC3 YPEL2 ATP8A2 TMEM178B PORCN PSORS1C1 INSYN2B LTB4R GPR78 PPP1R42 TOMM40L CDC42EP2 XG PCDHAC2 GALE KRT34 TAF9B USP49 LEPR GADD45G NCAPH USP2 DOK3 N4BP2L2 SEPTIN4 MCC SPATA25 RAC2 IL7R OPCML ANKRD10 AXL NRM IFIT3 ABCA9 M1AP ATP5MC1 NEXN CCDC30 PLEKHA5 PIMREG KIAA1549L DCK CD22 IBSP NUSAP1 PARM1 PCDHB11 FOXA1 A2M DMKN GBP3 GCNT3 KRTAP4-7 RAPGEF6 ABCA13 CNGA4 TLE2 MTUS1 TLK1 CCRL2 CRB1 P3H2 KNSTRN KCNIP3 EPSTI1 GUCY1A2 LSR GJC1 IRS2 SEL1L3 ABCC1 HTR2B NPTX1 COL15A1 STAR SOX15 IL20RB CRACD MYRIP TNFSF9 SH3BP1 KIF15 KANSL1L RNF144A SERPINE1 RAD51AP1 HSF4 DOK5 DNAH1 AQP1 ZNF177 GDNF SEMA3A GPNMB ISG20 AGAP5 SLC16A14 C2orf66 TRPV1 ANKRD33B SLC7A2 PSG1 C1QTNF6 GATA2 H2BC15 RSAD2 PLGLB1 TNXB FNDC8 MCM5 CDKN2C KISS1 MFRP C5AR2 ADAM17 ITPKB VASP FANCI PRICKLE4 PCDHGA1 SLC23A3 PHLDA1 SOHLH2 LIME1 FAM131C HEXD SLC38A5 ABTB1 FUOM CRYM CTNND2 BFSP1 TOMM6 MYL5 ACTN4 CACNB1 ACSF2 CLCN7 PKP1 NAMPT ARHGAP26 PCSK9 DOK2 GPR137C BRSK2 FZD3 LOC102723996 C3 TDRP SLC2A10 ZNF432 FAM241A CMKLR1 KCNMB4 FAM229A SNCB CATSPERE ATAD2 ESM1 LIN9 EGR3 ALDH4A1 VSIR PNCK KIF18B GABBR1 PTPRD PROCR SMTN OIP5 SAMD9 PODNL1 MVD AMY2B THNSL2 CENPS-CORT DBNL SLC38A6 PGGHG KCNIP2 SLC14A1 ALDH1A1 CKMT2 ARPC4 NT5E OLFM2 BRIP1 CSPG4 LAYN DRD4 KIF23 PRSS53 PRRX2 MEST POLR1H LCNL1 MRAP2 XCR1 PELI2 LRATD2 PLXNB1 SPTLC2 DCBLD2 CDKN1C NCF2 LCE1F ZYX PSAT1 ABCB6 GNPTG MYCT1 PACSIN2 EPHA4 NGEF MUC1 DOT1L BMP6 PARD3B PENK GADD45B IRF6 APOE PDE1C TG AGAP4 NDC80 CXCL12 EFHC2 INSR TIPE3 GSAP TRIM9 LOC124906892 CBX7 SCFD2 TICRR PRRG4 CCN4 RASL11A AURKA RARRES2 SHISAL1 CIMAP1B SLC16A6 KLHL38 SEPTIN3 AFAP1L2 PLPP2 CHAC2 MCF2L GPR3 CRABP2 PLTP CMTM8 CCDC85A IPO4 TDO2 PCMTD1 PRPS1 RAB38 BCAS1 ZNF497 SCD FAM180A H2BC4 GPC4 IL34 ENPP2 SLC47A1 HAPLN3 EVI2A SACK1D GARIN1B COX20 KCNJ14 GNPTAB TMEM100 FAR2 EXO1 RUFY3 ADAMTS13 PCSK6 MERTK NPB XRCC2 PIDD1 AFP DLGAP5 KRTAP1-5 ALDH1A2 COLEC10 LITAF SLCO2B1 MT1E WNT3 ZNF699 CATSPERT TAFA2 HLA-DMA ADORA2A LDHD NTM ASB6 GYS1 IGFBP3 PRIM1 HKDC1 RASD1 ADRA1D TMEM74B LMNTD2 ADAMTS10 PNP IVNS1ABP ADRB2 ATP5F1D SLC22A1 SIRPB1 FBXO32 TTYH2 CXCL5 CENPU CH25H BICDL1 CYP27B1 PTH1R STK39 UTP14C ZCWPW1 LRRC56 GNG11 ADAM8 VGF CTSB PLGLB2 LIPC CTSD CBS CYP2D6 ZSCAN31 GPN1 ID1 KIF1A SYBU BORCS8 TSPAN7 MT1A MT1X CLTB TOP2A CKAP2L ALDH2 TK1 PLAU SGK2 CCDC15 CELA1 BMF P2RY11 WDR62 NIPAL1 GPAT3 CORO1A GINS1 TMPO ATP2A1 VPREB3 JAG2 GOLGA8O DPYSL4 NIBAN1 TMEM150C FAM221A FAM110B GLIS3 CLU BCL11A CCNF TSPAN11 PRXL2A ACAD11 TMED6 NTNG2 SPC25 SPON1 ZNF704 NUF2 DTL PITPNC1 ERP27 PHEX SPC24 SLAMF9 NPIPA6 TMEM35A FGF5 SSTR1 SLC6A6 BORA PPP1R3E NPPA HAUS7 RFC5 MYLK4 BCCIP ABCA10 FH OAS2 CEMP1 YJEFN3 TGFB3 PRRT2 RSPO3 C2 KSR1 VMAC MAB21L3 SCART1 GARIN1A RRAD DPT SMIM3 HCAR1 ST3GAL5 YWHAE HAS2 TEN1 PAQR6 ARG2 RAPGEF5 GRAMD1B ODAD3 LACC1 KLF4 DPP4 SEMA7A TRIM66 PSG2 BARD1 COL13A1 OAS3 RUBCNL KIF11 HEATR3 TMEM198 TYSND1 ACHE PLA2R1 NANOS1 CDH18 SIGLEC15 CRIP1 LYAR ERMAP PNMA8A ELN UCP2 TUBB DNAJC12 CXCL8 CPT1A IGSF10 PAPPA2 GOLGA8A MX1 PLA2G6 MYO15A PCSK5 BCL2A1 CALML6 STARD9 IL18R1 CLIC3 PARD6A ESR1 KLF10 PIWIL4 TMEM253 WIF1 ZNF804A H2BC18 CLIC1 MATN2 FRMD7 PCSK4 TLCD1 HIVEP3 SLC29A4 PLAUR ANKAR SLC6A13 ATP1B1 ST8SIA1 LPIN1 LIMCH1 ICAM2 ERCC1 TTLL7 B4GALNT3 OASL NPIPA3 LTBP1 TIPE1 FAM47E KCNC1 CALCRL NOG TGFB2 LRRC75B PRKCH SARAF PCOLCE2 LMNTD1 CATSPER1 GSC CNNM4 HMGA1 ADGRG1 TMEM236 AQP3 PDE1A LDB2 LRGUK ANKRD24 SOD3 TRIM14 COQ3 PDZD4 CTHRC1 DLX1 WDR76 PLIN4 GUCA1B TNNC1 CAMK1 DIAPH3 GABRR2 ANPEP NEK2 SLC25A27 RAB37 ARHGAP27 CSRP3 CCDC28B NKAIN2 SLITRK1 DERPC CENPK CAVIN2 PRR4 ITGA11 AP3B2 CREG2 ACER2 TMOD1 TMPRSS9 SGCZ TPM3 SLC4A4 NIBAN3 IL26 GPR146 PDLIM5 ETV4 SHC2 RBPJ SMIM10L2A SEC31B KIF14 PSMC3 EME1 BCL6 PFN1 IGF2BP1 SPMIP1 IQCJ-SCHIP1 OMD ANOS1 FGD4 VEGFC DNHD1 MDGA1 LOC124903317 ASNS DLX2 OLFM1 MAPKAPK3 TGM2 IFI44L EIF3I KCNE4 ATP6V1G2 KRTAP4-9 P2RX5 BCL2 FRMD4B CNFN TCF19 PABPC1L TAS2R5 CEP55 HNRNPA1L3 PPT2 HES4 RAB33A PCSK1N PPP1R14C ARHGEF39 RHBDF2 IFIT1 CKB ERFE FOXD4 ORC1 SFRP4 FIRRM RIBC2 TMEM191B PLP2 DPF1 ID2 KCNN4 RASEF TM4SF1 CCN5 LCE1E HCN3 P2RX6 NPIPA1 SNAP91 PBK SPIN4 FGFR2 SCG2 KRTAP2-1 ZDHHC2 NXPH4 NCAPG2 DNM3 GAA HSD17B14 RAPGEF4 NT5M MCM8 HNMT MAP3K12 CLSPN FOXL1 GNAI1 DIRAS2 NMB DEPDC1 CYGB RFTN2 NNMT SLC22A14 CEBPD FLVCR1 AGT EBF4 TRHDE SYNJ2 FAM227A PTCHD4 SPINT2 NUDT1 TMEFF1 CRMP1 GCLM ADGRD1 PLIN3 LY6G5B C5AR1 SPMIP6 DGKG HLX PHOSPHO2 SPRY2 THBS2 RSKR PSG5 PPIL6 HMCN1 ADHFE1 MISP TUBA1A DDIT4 STXBP6 ATP2B4 SLC8B1 CNTN3 PTGER2 NAV2 FTH1 FLNB TMEM37 MND1 SEC14L2 SSX2IP USP50 OPLAH ZBTB46 NEURL1B TRIB3 ARHGEF2 WNT16 PCDHGB3 SLC17A9 C15orf62 RIPOR3 TMEM79 TUBG1 RNASE4 BBC3 OSGIN1 LTK DACT3 PFKP CHRNA9 SPON2 NR4A3 CENPH BUB1B HBEGF TACR2 DENND6B PKP3 LRP1B CDCA8 ELAPOR1 GJC2 PIK3IP1 SPACDR KIAA0319 KCNB1 ZCCHC18 ZDBF2 PLA2G4A SSPN TRIML2 MAP2K3 IL16 APLN ZFP36L1 ERICH2 MPP2 NHLH2 COL27A1 RIN1 LTF BTBD19 CENPA NIPSNAP3A CYP4V2 ACVR1C NDRG4 ACSL3 CD36 TTLL3 KCND3 PLXDC1 CDCP1 LHFPL6 ADRA2A ADAMTS15 TNFRSF1B ERBB3 PLPP4 TMEM179 GUCY1B1 SLC16A3 MAPK8IP2 TPM2 SLFN5 PDZD11 NEDD9 MYOM2 CABCOCO1 CPE ADGRL3 PRNP NEURL1 MMP1 GOLGA6L10 BRICD5 S100A3 FSCN2 BST2 TDP2 SCNN1D RBM47 IL17D NDP C2orf69 MUC20 BEST1 HTR1F ASPM ACSS2 IQCN STAT2 NFKBIZ ADA CNN1 WDR1 IL11 PACRG SKA2 KIF20B PSAP EYA1 COTL1 ENOSF1 QRICH2 TSNARE1 SULT1C2 ECHDC2 HTR2A SLC22A23 GALNT12 KRT19 TVP23C-CDRT4
Column: 11658_2026_867_MOESM2_ESM.xlsx-Sheet1-GeneID

Genes (2227): PCDHA6 PTGER1 POLR2J2 KCNMB4 PHKG1 ZNF699 PFN1 FLACC1 PDK4 KCTD15 AP1M2 GPD1 CFAP53 EPHX1 APBB3 PRRT2 CST2 IGFBPL1 CHAC2 TDP2 SGK2 FAM180A KRT16 KRTAP2-3 RPSA2 CENPN CHRNA10 CEMIP C3 AK8 UNC13A ZNF724 FLRT2 KCNK1 RIN1 PLP2 SLC22A1 CPVL LAPTM4A CLDN1 SLC38A5 PABPC1L IZUMO4 GLIS3 TP63 INHBB SLC22A15 HNRNPA1L3 S100A3 NRP2 DACT3 CNNM4 PORCN SERPINE1 POPDC2 GJB2 TMEM140 MRNIP NUP210 JPH2 KIAA1549L COMMD3-BMI1 IFI30 GPR150 BCL11B RIPK4 TENT5B FGF7 YJEFN3 BMPR1B RAB3B FRAS1 RARRES2 PTK7 TM4SF1 PLEKHN1 GCKR PLXDC1 CXCL8 FADS2 ACTA2 A2M ICAM2 GLDC TMEM59L COL5A3 MN1 PCSK9 SIRPB1 ODAD1 COL8A2 PDGFC ITIH1 IBSP C3AR1 ABCA1 HHIPL2 GNPTAB FKBP5 GAS1 TMEM178B CD24 UBASH3B NLGN1 PRR22 ERMAP PCMTD1 LDLRAD3 GALNT16 ESCO2 TMEM79 JAKMIP3 CATSPER1 GPRC5B NEDD9 CXCL5 ITIH4 NAPSA NPTX1 CCN4 GASK1A FAM131C PAG1 MFAP4 TMEM35A RAB37 DUSP10 ASPNAT TBC1D3E JAG2 NPIPA8 TRIM66 TLL2 RGL3 LRRC39 LRRC37B PAPLN PAIP2B IFIT3 B4GALNT3 KLF15 CRIP1 HSD11B1 STK39 CCNA2 ABCA13 MX2 PLAUR PPP1R3E CHRNA1 GNAL LY6K LAYN FMN2 GRIA1 SHROOM3 SLITRK1 THNSL2 RAG1 ITGA11 HLX SPC24 UBE2T CXCL3 ZNF692 SUSD3 SLC25A34 GUCY1A2 CHST5 MRPL28 ATAD2 ZNF704 CCDC85A HAUS7 RTRAF MAP6D1 ADAM8 INSIG1 CNFN TESK2 LRRC66 ADAMTS10 VSIR PAQR3 SLX1A PPL PRUNE2 GRPR RACGAP1 AGAP6 ADAMTS14 YWHAE XG DERPC MVD FH WNT16 LEP ADIRF NIPAL1 TIPE1 NCEH1 HES1 IFI44 ABCC5 P2RX7 PLPP4 DRICH1 SLC4A3 MAB21L3 SYT1 SNCAIP ISLR NPIPB3 ATP5MC1 PLA2R1 ADGRL4 NRIP3 HGD IL16 SLCO2B1 OPCML LGI4 FAR2 ADAP1 DNER TIPE3 DRAM1 FNDC5 TUBB6 ZSCAN31 ERBB3 OXCT2 CYP2D7 SERPINB7 LTB4R DCLK2 ACER2 SYT7 ASB9 CEL CDK15 GOLGA8R EAF2 PRNP SH3GL3 H2BC4 YPEL4 TUBA1C MARCHF4 ANLN FHIT DNAJC9 JAG1 TAGLN2 FAM221A VPREB3 SH3BP1 OGDH HSPB7 UBAP1L MITF CNNM1 CHRD TEDC2 ABCA6 CFAP20DC PCDHA13 OGN EIF6 MYPN CHTF18 SFRP2 C2orf66 AKR1C1 ICOSLG ANXA6 MKNK2 CEMP1 CDC20 NET1 FOXA1 GPR68 SYNJ2 PCSK5 SPINT2 KISS1 INHBE SLC4A4 TICAM2 RNF180 CLCN7 IL18BP MET DLX3 KRTAP2-2 PCK2 SEPTIN3 C3orf80 PROCA1 TMEM225B CAV1 MME SMCO3 SLFN5 CBS NKAIN2 TINAGL1 SVEP1 KIF4A RNASE4 P3H2 IL7R ANPEP MEF2C STAC3 FXYD1 MYOCD KLHL24 PCDHGA4 DOT1L ALDH3A1 PCDHGA1 TUBB GRIN3B LTK ASNS COTL1 GARIN1A PNMA8A ZNRF2 LTBP1 CDCA3 PKP3 CRACD ABCB4 KNL1 IDI1 BIRC3 GTSE1 PLXNB1 CRACR2B C11orf98 SPOCD1 GET1-SH3BGR ACSF2 TAS2R5 CFAP69 KRT81 LPAR3 SYNC RAD51AP1 F2RL1 ZNF185 SHCBP1 MND1 MRPL1 EHD1 SERTAD1 ELAPOR1 GPR78 IDUA CBLB C11orf96 TM4SF4 ARG2 TRIB3 RIBC2 PLAT C1QTNF6 ARPP21 NDP DOCK3 C3orf70 SLC44A1 MECOM L1CAM TOR4A ZNF497 PCDHB14 ZDHHC11 HCN3 STARD4 SNRPC CD36 KCNK2 BHMT NEURL1 IRS2 P2RY2 GOLGA6L9 TYSND1 CREB5 BCL2L11 RALB CTSF KIF18A KIF11 SELENOH SCNN1D COL27A1 CSPG4 GPLD1 DOK5 KLK14 TOMM22 KIF1A ACTN4 TNFAIP6 CAVIN4 MYBL2 PUS7L HIVEP3 PCBP3 HYPK TNIK RNF39 DLL1 CEP95 GAB1 CHN1 CORO1A ZNF582 HDIP1 IGFBP5 TSPAN7 FAP ULK1 CENPF IL11 OMD PRSS53 MDGA1 KCP KCNS2 ADRA1D USP49 ADORA2A ACTG1 MFAP5 NEURL1B CCDC146 GPC3 GOLGA8O OSMR SLC35E4 CYP39A1 CDC25A CDH10 TMEM179 GLIPR1L2 CCNYL1 GPR3 EPCAM KCNIP3 HES2 NDUFS7 RASSF7 DGKG SOD2 CCN5 CALM2 EGR3 CKAP2L AKR1C3 PLA2G6 MPP2 RPL26L1 C1S NUF2 LMNB1 PIDD1 C1orf74 SHC2 TNFRSF1B SSR3 FASN CES3 FLNC PADI1 NPIPB4 PPT2 GDF1 TMPRSS9 RGS4 MT1X TCAP TGFA TVP23C-CDRT4 TMIE GPRC5A EPAS1 LRATD2 OTUD1 DPP4 DUOX2 ETV4 EPB41L4B SHISA3 SEMA3E TXNDC17 TUBA1A KLHL3 KSR1 POC1A FNBP1L CMKLR2 MRAP2 SLC7A2 TMEM200A ALOX12 PRR11 CHST7 CDCA8 MYCT1 TNS3 TAFA2 DDO GIPR MARCKSL1 GOLGA8Q GRHL3 FAAH JMY BUB1 TRHDE COL14A1 LCP1 INA AZIN2 CFL1 TRIP13 NAMPT HMGA1 CDC42EP2 DEPDC1 CRYBG1 GINS2 CENPX MMP12 AXL DLX2 MSC MMP11 ACSS2 SLC25A20 EPB41 RNASEH2A COQ3 GDF6 KCND3 BCO2 PLA2G3 KIF2C ABHD5 GCNT3 DTD1 RFC2 ECHDC2 TMEM191B USB1 SLC6A13 FTH1 CINP DPF3 SYNGAP1 COLEC10 ALPK1 KHDRBS3 SLC16A3 ESM1 ARHGAP27 LYST ST6GALNAC2 GBP3 TACR2 RSKR MGAT5 CCR10 STMN1 NFKBIZ ADAMTS1 CATSPERH GPT DUSP1 AOC3 GPX3 SEC14L2 PRR4 FAM81A TRIM73 S1PR1 ARHGEF37 LIMCH1 SLCO5A1 GATA2 QRICH2 ALPL SPON2 LPCAT3 LSMEM1 GLIPR1 MAN2C1 SOHLH2 INHA KIFC2 ADAMTS5 CMTM4 HMMR TMEM100 PRRT1 QPRT TDRP SPATA25 PKP1 PODNL1 CDYL IL34 RASSF4 FAM107B USP18 S100A4 ORC1 JMJD7-PLA2G4B EFCAB13 CAPS2 SPATA13 TPCN1 CYP51A1 C1GALT1 CPA4 STARD10 LRRC56 BCL6 PRKN NUDT1 PDGFRB AGAP5 PRXL2A ESR1 TTLL3 ADAM17 CDCA7 CLIC3 PLEKHH2 RABL2A RGS16 NIBAN3 BCAS1 VMO1 SKA1 IL21R TGM5 CDC45 ZMAT1 VIT CMKLR1 CIMAP1B FGF5 CFAP44 GDNF SLC43A2 CDT1 HTR2A STARD9 YPEL2 LYG1 PJVK NMNAT2 ANKRD34A CDKN2B SLC16A6 PPP1R42 NR0B1 ZNF177 ESPL1 GOLGA8T ZFP36 SPON1 OAS2 STAT2 MEIS1 DPYSL4 ENOSF1 BMF MOK NPIPB2 PALMD EIF4A1 SLC17A9 HEXD CEBPA SLC46A3 CYP2B6 NEGR1 KBTBD8 BMP2 MYEOV AQP3 CCND2 N4BP2L1 P4HA3 CHAD BTBD19 KRTAP21-2 HCAR1 TLCD1 CH25H SLC6A16 STOM LCE1F STX1A LAMA5 NTM RDH5 IGFBP2 TEN1 KIAA0319 MROH9 SMIM3 SLC38A6 CPB1 CCDC28B SLC29A3 WDR62 FCRLB MYOM2 P2RY6 PLA1A H4C8 CATSPERT CDK2 AIFM3 GARIN1B OAS1 LDHD RNF157 IGSF10 LRP1B AGT SPRY2 BAIAP2L1 PENK DYNLT4 SEPTIN4 PTGS1 HLA-DPA1 ART3 RGS7 PRICKLE4 GPR135 MTUS1 PTGER2 SNCG GPNMB BIVM-ERCC5 CENPI TMEM253 ANKRD39 EPHB3 ACTG2 LRRC75B GLDN NR4A3 ZNF846 EXPH5 PTGDS MAP3K12 SPRED3 ADRA2A SCHIP1 ANXA3 RAB40A LIPT2 FSD1 IL1R1 CARD10 TRIML2 CCDC15 GOLGA8N IFNGR1 IFIT1 ACOT12 MXI1 CPT1A BORCS8 ANO4 CAPN3 LITAF BCL2 ADAM33 LIMS2 INAFM2 PSRC1 H2BC15 ANO8 CEP55 DEPP1 KRT80 CLCA2 TCF19 SAT1 HGF MAD2L1 DDIAS MANBA SELENOP SEMA7A BDNF TOP2A GINS1 EPHA4 ATP1A2 HSF4 GCLM FDPS LAPTM5 PCDHB2 BCL2A1 KIFC1 CENPA PIEZO2 C9 KRT17 CENPH RHOV SREBF1 FANCI SAMD9 GABBR2 UNC13D PRIM2 ASIC3 FGF14 KRTAP4-7 NEIL1 CD22 VASP SDSL ARMH1 GALNT12 ADGRG1 ITGA6 SERPINB9 SLC6A9 TAC1 FAT3 ATP8B1 GRID1 POLN METTL25B PPIL6 HSD17B14 MRPL52 NINL ARHGEF26 TMEM74B ADCY7 KIF15 CCL5 PTGFR POTEC CORO1C AQP1 CENPW CCNF KCNE3 SIGLEC15 EZR HSD11B1L ADCK1 LIPC CCDC154 AOC2 IQGAP3 DLGAP5 NRM SARAF ACP3 RFC5 DMTN NPIPB12 SYNE2 KIF20B CD248 TLR1 TPM1 CLTB UHRF1 GPR65 FUOM FLNB SESN3 CXCL16 PDSS1 CRHBP FAIM2 PRPS1 AVIL PPP1R14C MAP2K3 DTYMK CTSK DLD ANG CYBRD1 CLIC1 WNT5B SPAG5 TLK1 ZNF521 KIZ ANGPTL4 ZNF577 KRTAP4-9 CLCN6 MEST RPS6KL1 PDGFD CELA1 TGFB2 RETREG1 UPP1 JAM2 SERPINA3 COPS6 GPC4 ZDHHC1 TMEM221 C11orf68 DNAJB9 DYSF TSSK3 PDE1C NEK2 C1QTNF5 NANOS3 MT2A RPTN USP2 NDC80 LCNL1 BST2 FOXH1 M1AP HAUS8 CAPZB THRB ATP10A CDC42EP3 MISP KRTAP1-5 SHISAL1 SGSM2 AFAP1L2 PFKP ANKRD33B XCR1 UPK3BL2 LRRC37A3 LPIN1 SERPINA9 BEST1 FBLN1 WDR97 TNFRSF14 IL17D MT1A ALDH1L2 CCDC107 PCSK4 TTK FOXO4 ZNF432 OVCH1 KIF22 CCBE1 NIPSNAP3A SHISA2 NIPAL2 ALDH4A1 GPSM3 ADGRL3 DDIT4 RPS6KA4 FZD3 LYNX1 ATP5PO WNT3 ZNF285 FGD4 KCNS1 RAB33A IGDCC4 CLEC2D FMO4 MBP RAPGEF6 DIRAS2 ACAD11 PAQR5 SH3BGRL3 STXBP6 UNKL C2 GBP1 BOLA3 CGNL1 TUBA1B GPR137C SLC1A4 LCAT SEMA6C DUSP4 CLEC18B DTL HBEGF PRC1 LSP1 ERCC6L OR1F1 NRAS TRIM63 PAPPA2 ADCY5 SLC22A14 MSR1 WDR90 OSGIN1 LYNX1-SLURP2 ST8SIA1 UNC79 COBL CLU HECTD2 MMP23B CCRL2 NMT2 LENG8 CCDC183 FAM174B SLC19A2 C8G ANO2 CXCL12 ATP2A1 ADCY8 E2F2 SPMIP6 AUNIP EVI2B SCARA3 BLM NAV1 LMNTD1 TMEM71 HEY2 SLC1A3 CSTA ABTB1 GALE SPMIP1 IRF5 TUBB4B NPFFR2 ASB6 TRIM14 ERICH2 SLC4A11 INSC S100A2 LACC1 BRIP1 FAAH2 SMAD6 CFAP70 CHRDL1 CABYR CSDC2 TPM3 SCG2 PLEKHA5 CABCOCO1 GADD45G EFHC2 RNF217 NPIPA7 SLC47A1 CPE PLK4 XYLT1 AMH PIGZ SERPINF2 LYAR NPIPB11 C2orf69 MBTD1 XKR8 SPMIP4 KRT34 SGO2 TBCEL-TECTA PRIM1 NPIPA3 ALDH6A1 EGFL6 PNRC1 CERS1 LSR NDNF DNAH1 ERMN SCART1 TSPAN13 CCDC159 RGL4 ACADVL ATP5MF-PTCD1 CRYGS PDZK1 RUNX1T1 ARHGAP28 RASD2 CFHR1 UBE2C VEGFC PTGER4 RCN1 ACAA2 ALDOC CHI3L2 PFKFB2 VAT1L ZWINT CENPE SOX15 HSD17B2 MYL5 COQ8A CENPK TMED6 PCDHGA3 CNTN3 MCF2L CFAP96 MFRP HMCN1 PTGIR DSEL PHOSPHO2 PDZD11 SORBS2 TRIM9 OLFML2A LRRC8C OMG HTR2B HLA-DMA ATP2B4 DNHD1 PLPPR4 SLC25A10 CDHR1 TTYH2 CHRM2 ZDHHC2 CACNB2 GSAP ZNF471 OVCH2 TMT1B CAMK1 SAXO2 APLN NDRG2 PLSCR4 CDKN3 MX1 ATP6V1B1 CIT DUOXA1 BCCIP IQCN OASL PROCR ABCC1 POLE2 PDZRN3 KRT19 SACK1D TMOD1 E2F8 EYA1 RHOJ PRSS35 CDCA2 RBL1 LDLR PCLAF NPIPA1 C1orf162 KIF20A CLMN LTB4R2 FBXL14 USP54 ATAD5 GABARAPL1 GABRB1 GATAD1 PSMC3IP BACH2 GNAI1 NRGN MERTK ANKFN1 FRMD7 PSG2 TOMM40L MUC12 CDKN1C RASD1 PKD1L2 SMURF2 GNB3 SNRNP25 TNFSF9 PLXDC2 SSTR1 CIP2A CNGA4 ABCD4 RARB ZNF726 OR2AE1 LHFPL6 MUC1 ZFP36L1 KRTAP2-4 PHEX SEMA4A NPB FHDC1 LAT LYPD1 SSX2IP HAPLN3 MCTP1 DCBLD2 TENM2 PIWIL4 SDK2 GRIP2 WIF1 PGGHG VGF BIRC5 UNC5B AQP11 SESN2 COL13A1 CTSD WHRN TG CCNB2 PLTP FAM78A TK1 MUC20 ABCA9 TPM2 TDO2 CLDN23 SMIM10L2A RASA4 NHLH2 TROAP TPRG1 TMPO BICDL1 LPAR6 PNPLA7 MSRB1 ADAMTS13 SLC16A14 STAT5A TBC1D3L DENND2A KRT33B CEND1 NPPA BMP6 UCP2 FOXD4 NTN1 TNNC1 SGCZ TMEFF1 KCNK15 PCDHAC2 CEACAM19 DNAJC22 MATN2 SERPING1 PDLIM5 MCOLN3 SSPN KIRREL1 ADAMTS15 ATP5MK ZNF695 TAF9B ABCA10 DDIT3 BDKRB1 GSDMB RASEF KCNJ14 PDE1A FBXW10B RGS11 NCAPH TNXB LDB2 STIMATE-MUSTN1 GABRE ACCS ST3GAL5 B3GALT2 DVL2 COXFA4L2 PLEKHM1 FRMD4B DIO3 PCSK6 LDHA PPM1L KCNJ6 SCX GXYLT2 SPSB1 SHANK1 ISG20 ALDH1A1 NMB TTLL7 C5AR2 CENPU HAS2 TTC39B COX20 FLVCR1 RSAD2 GABBR1 ANGPTL1 LYL1 DMC1 KRTAP1-3 ARHGEF2 PANX2 MMP8 HECW2 ODC1 PLA2G1B OLFM2 MGP PLK1 FOXL1 MKI67 NTN4 H2AC7 DCK FTCD RFC3 PLIN4 ADCY2 LRRC69 MYO15B CEBPG SLAMF9 PBX4 TSC22D3 KRT15 NRCAM DNAJC12 CHAF1B NCAPG SPC25 PARP6 C22orf23 ZBTB46 PLCXD1 NME1 TUBA4A KLF4 SPDYA MYO1D IL6 LRRC59 NRG2 CCDC110 JAK3 NOG RUMY2 TMEM37 RUBCNL ZNF83 XPNPEP2 STAMBPL1 HMGA2 PLPP2 TRIM6-TRIM34 LMNA RASL11A UBE2S KANSL1L INMT ARL17B RINL MCM5 KCNIP2 NUSAP1 TOMM6 MOV10L1 TPD52L1 PPM1K GREM2 S100A16 ABCB6 OVGP1 TICRR SLC2A9 SH2B3 ALDH2 SLC40A1 EZH2 IQCJ-SCHIP1 SULT1C2 ICAM1 KRT7 EIF4EBP3 COL3A1 NELL2 DBNL SOWAHD HRK DLC1 CRB1 SLC30A3 PARM1 MYL6 FAM241A ADRB2 LCTL KCNN2 CCDC30 NPIPB5 SEMA3A TXLNB NT5M DCTPP1 ARHGAP20 IGF2BP3 P2RX5 LRP2BP CKB APOBEC3B FAM20C IL20RB AGAP4 PTH1R CKMT2 ZNF517 FAM111B AHRR GINS4 DPF1 EBF4 PTTG1 PCDHB8 SLC7A11 PRRG4 POLQ ELOVL3 PPY PPP1R3B MUSK PRELID2 LMNTD2 PRSS3 KCNE4 SLC8B1 PPIL1 C20orf204 HSPA1B KLF10 FANCD2 MSANTD3-TMEFF1 PELI1 OTUB2 SOX4 VLDLR MCC TIMP1 CALCRL TNFRSF12A NEK8 DOK2 SAXO4 MANEAL LEPR CNN1 CBLN2 PCDHGB3 GRB10 SLC22A23 ZNF862 DOK3 C1R TSPAN11 KNSTRN DIRAS3 PDE4C HEBP1 ELN BEGAIN RRM2 DRC10 CBX7 PRKAR2B RAB38 TGM2 PARD3B PTPRU ALDH5A1 MYH11 SLC7A7 DHCR7 FOXC2 LIMD2 RAD54L GCHFR PLEK2 EDN1 PSMB9 WDR1 ATP5F1D ID3 CATSPER2 GAREM1 RALGPS2 IGFBP3 FGF13 CYP4V2 FLG ABCA7 ARHGDIA PRKCH GALNT15 SLC45A2 DCDC2 IVNS1ABP STON1 XRCC2 NEXN CCND3 ERFE SLC6A6 TMEM236 CXCL2 VWF AMT COX8C SMS ADAM19 CEP295NL MRPS23 IPO4 RAPGEF4 CEP128 RNF31 KLHL21 AP3B2 CHRNA9 PLAU COL11A2 TBX19 SKA3 GAA GEMIN6 ALDH1A2 GTF3C6 CREG2 ANKAR IL15 SPRY4 DAPK1 C15orf62 ITIH5 RBM47 C12orf56 NR4A1 CDCP1 RNF144A ADPRHL1 HNMT LAMC2 BEX2 IL17RE FIRRM NSUN7 CTNND2 FOXM1 TMEM217 SFRP4 SDK1 IL6ST PRSS27 PRRX2 TP53INP1 KLHDC7B KLKB1 RHBDF2 CENPM SPACDR GNG11 IL26 TCP11L2 PBK CEBPD SLC25A29 NGFR SEC31B PDZD4 DRAXIN HPX IFI27 KMT5C CD27 GPR39 AURKB GREM1 FSCN2 KCNB1 PLAC8L1 HKDC1 KIAA0513 MCM8 LIME1 ABLIM1 ARRDC4 ANKDD1B NOS3 DDIT4L NNMT FNDC8 NANOS1 NT5E IGF2BP1 GPR146 CRMP1 HEATR3 PIP TMEM240 CYP27B1 TRIM16 GOLGA6L10 MIS18A ASPM GREB1 CRYM EPSTI1 UCN SLC23A3 LRRN4 HERC6 LRRN3 OSGIN2 TCF7 PAN2 PPP1R14B TRAPPC6A PREX1 PIMREG TUBG1 SLC26A6 SERHL2 GAD1 CNTNAP2 NPTXR ATG16L2 PSAT1 FMOD STON1-GTF2A1L ABHD11 CYGB SLC7A14 CFAP126 CYS1 PSAP FGL2 RSPO3 GLCCI1 RARG JPT1 FABP3 GALNT3 CSRP1 SLC29A4 CYB561A3 NGEF AK7 ARHGAP11A SELENOW PAPPA LRRN1 SMTN CASKIN1 CDCA5 PKMYT1 PGD GPRC5C CTHRC1 CRISPLD1 ORMDL2 ALPK3 LPAR2 ACOT11 C1orf54 OLFM1 ACAP1 ROPN1L ECM2 ANOS1 PHLDB2 LY6G5B RIPOR3 KCNC1 GJC2 ETV7 PCDH7 PSMC3 NEIL3 ADHFE1 OSR1 TMEM26 FOSL1 FGFR2 KCNN4 CCL20 ERP27 SMC4 SPTLC2 LAT2 CTSB PITPNC1 SERPINB2 LMNB2 SNORC CORIN ACVR1C CCNE2 AURKA MTHFD2 MSH4 TFPI2 ACSL3 SRRM5 PCDHB11 KIF23 BORA PHLDA1 C17orf67 PYCR3 GINS3 APOE USP50 HHIP GUCA1B NIBAN1 SAPCD2 LGMN BCL11A GNPTG ODAD3 EIF3I DENND3 FCGR2A TRAIP KPNA2 AGTR1 MT1M EVI2A NTNG2 TTC21A ADA SNRPA1 LRRC15 SPTBN2 ID1 DACT1 PHLDB3 KRT32 PIR PACRG CENPS-CORT COL15A1 ETV1 CLSPN ASPN FBXO2 SCARF1 UTP14C BRSK2 SCD SYBU ATP6V1G2 MYO15A GPAT3 FBXW10 TMEM237 CTH ADM2 BFSP1 ABCA5 PCDHB7 LRRC36 GOLGA8B MB21D2 SNCB GPN1 H2BC18 FREY1 IL18R1 POU6F1 GRIK4 P2RY11 FAM167B EME1 CNTFR CNTN4 KLHL41 RRAD NAV2 DENND6B HARS1 MEX3B MMP10 PYGL HAPLN1 SCFD2 GRAMD1B CRABP2 LNX1 VCAM1 FAXDC2 SOD3 PCDHGB1 CCR1 ABHD4 N4BP2L2 UGCG TACC3 KRT14 SLC25A22 ASAH1 PSORS1C1 MZF1 BUB1B ABRACL ANKRD10 RAPSN NCF2 FRZB MYLK4 NES PACSIN2 NPIPB15 MRPL16 MIX23 RIMS4 CCDC85B ZNF438 EYA4 FOXQ1 PDCL3 PSG1 PRSS23 VMAC CTTNBP2 CYYR1 L3MBTL1 IRF6 ISG15 NREP CSRP3 THBS2 NPIPA2 OPLAH TXK NAGS ANKRD13A EXOC3L2 KRTAP2-1 PRR5 DIAPH3 CDC6 DUS2 PTGER3 ACTB FADS1 EFEMP1 ZNF667 EXO1 HSD3B7 FAM229A TNFSF15 LCE1E AK5 DCN ZBTB7C FNDC1 ARHGAP18 ZCWPW1 CYP27A1 DPEP1 SECTM1 DPT HTR1F SALL4 CD82 LIPG PPP1R3F SNAP91 CMTM8 BBC3 C1QTNF1 ISYNA1 FAM110B POC1B-GALNT4 CCDC102B MSMO1 ARPC4 MT1E LZTS1 CELF6 CCNO GSC MLLT6 PODXL ECI2 KRTAP1-1 CLDN15 LRGUK SCARA5 DRAP1 FPR1 PKD1 TMEM268 CSPG5 DBNDD1 ANXA2 RELB GABRR2 CAPZA1 MYRIP SGCG CELSR3 OAS3 SPHK1 FAM47E INSR HSD17B7 SLC39A8 ROR2 KLHL38 CPZ MCM10 ACBD7 LBHD1 TUBB3 POLR1H FER1L6 MMP1 MYLIP SMAP2 RHOC BHLHE41 DYNC1I1 PLGLB1 INSYN2B AFP CDH26 PCSK1N RUFY3 ZCCHC18 GFRA1 NPIPA5 SEMA3F PNCK KIF18B FAM117A RGMB NCAPG2 ITPKB GYS1 THBD ASPA GUCY1B1 CYP2D6 RNF44 ID2 CACNB1 LPXN PILRB PODN VAMP8 ADAMTSL1 SLC2A10 HPSE NEFM PTPRD WDR76 AMY2B SIRAL2 CAVIN2 PXT1 ELOVL2 CFAP144 LONRF2 FBF1 CST1 APOD SLC14A1 ULBP3 PMP22 EXOSC9 WDR54 HMGCS1 ENPP2 HELLS SLC1A2 HJURP HEYL ZNF367 CDKN2C ABCC3 IFI44L PCOLCE2 C11orf87 PLGLB2 GADD45B ANKRD24 DOCK2 CYP7B1 GJC1 FBXO32 IDO1 GPR35 IL32 SMAD9 FBLL1 RNFT2 DRD4 SLC16A12 TIPARP CALML6 YWHAZ SPIN4 KPRP ASF1B SOCS1 C1QTNF3 SLC24A3 SLC5A2 MAPK8IP2 ZNF483 PLA2G4A NOTCH2NLC CCNB1 DCAF4L1 CDK1 LUM TM4SF20 PARD6A SKA2 ATP8A2 MEDAG APLF ADGRD1 ABCB5 SLC1A5 PIP5KL1 TRPV1 RAB3A HYI GOLGA8A BARD1 GGT7 MEAK7 SC5D SGO1 CLDN4 STON2 ERCC1 SCN3B MAP2K6 CSF2RA GLYCTK ZDBF2 ARHGDIB CNGA1 STAR TBXA2R RAC2 PAQR6 HES4 TPI1 TLR2 PNP NTN5 TMEM198 PELI2 RFTN2 SLC25A27 FAM131B FEN1 TFAP2A TNFRSF25 COLQ SULF2 SCPEP1 RAPGEF5 NXPH4 P2RX6 TLE2 CDC25C ATP1B1 TSNARE1 DEPDC1B SAMD15 LMCD1 SLC52A1 EEF2KMT ZSCAN16 OIP5 MAMDC4 DNM3 HMGN5 HES6 TBC1D2B GNPNAT1 PCDHB15 CREG1 FHL2 CRYAB ZYX ASPDH PLXNC1 DMKN ACHE CDH18 ARHGEF39 ME1 THEMIS LTF PIK3IP1 WBP2NL SAMD11 NATD1 ATP6V0D2 VWCE NDRG4 RTN1 LSS ROBO2 OCIAD2 TAS2R4 PLD1 C5AR1 BRICD5 USP53 FBXO43 SLC5A3 AKR1B10 GPR183 NOL12 CCL2 PTCHD4 LIN9 MAPKAPK3 SLC2A12 ARHGAP26 SLC16A4 DLX1 SLC37A1 TMEM150C ZNF804A ACSL5 GPC6 ATOH8 PHF19 EBF3 FAM227A PLEKHA7 TGFB3 ITGBL1 ATF3 TBC1D8 CATSPERE MICALL2 GSDME ATRNL1 PCDHA1 TES DKK2 KIF14 STC1 ABCA8 PSG5 SEL1L3 IRAG1 PTPRN RBPJ MRPL12 PLIN3
Column: 11658_2026_867_MOESM2_ESM.xlsx-Sheet1-GeneName

Paper: PMC12903609 (part 1 of 3)
